Paper: PMC6789120
Gene lists read by software from the paper's tables and supplementary files (Rummagene). Names were converted to human gene symbols, whatever the organism studied; row order is not kept.

Column: 41467_2019_12672_MOESM6_ESM.xlsx-Annotation_Shared-Unnamed_6
Caption: kidney: 75, heart: 85, brain: 8, and WAT: 18 (Fig. 6a and Supplementary Data **3**)  Supplementary Data 3
Genes (54): GC, PLG, SERPINA1, PLXNB2, DAG1, SERPINA3, FGB, APOA1, GSN, CP, LAMB2, COL1A2, PZP, VCAM1, ITIH2, AHSG, AMBP, FGA, ALB, NID2, HRG, COL1A1, LAMC1, ITGB1, HP, CLU, ITIH4, TTR, CFH, CDH5, CFB, HSPG2, HLA-A, LUM, SERPINC1, BGN, HPX, APOA4, TF, DCN, FGG, ORM1, C3, SAA1, KNG1, SCN2A, BCAM, ITIH3, NID1, ORM2, FN1, PRELP, TINAGL1, APOH
